Paper: PMC3852967
Source: Rummagene, which extracts columns of genes from supplementary tables. Genes are given as human symbols even where the study used another organism, and not in the table's order.

Column: 1742-2094-10-126-S2.xls-baseline_vs_1_day-Official_Symbol
Caption: The pre-processing of the Affymetrix microarray data resulted in transcript levels for 18,86**2**  Additional file 2: Table S1Filtered differentially expressed genes. This Excel file contains four gene lists, which provide the genes that were identified as differentially expressed after one day (t1), one week (t2), one month (t3) or two months (t4) of GA therapy when compared to baseline levels (t0). For each gene, identifiers for the databases GeneCards, Entrez and HGNC (gene symbols) are provided together with their official full names. Additionally, the mean gene expression levels (averaged over the patients) and the respective standard deviations (SD) are given for all compared time points as well as the computed t-test P-values and MAID-scores. The column 'Regulation’ denotes, if the gene was found up-regulated or down-regulated in response to GA relative to baseline  Click here for file
Genes (144): ABI3, ABTB2, ACP2, ADAMTS5, ADCY6, ALDH3B1, AMZ1, ANAPC15, ANKRD22, ANXA13, AP1G2, APOL3, APOL6, ATOX1, BATF2, BAZ2B, BLOC1S1, BPIFB2, BRK1, BTBD17, C4BPA, CALHM6, CALR3, CD38, CD68, CDK2AP2, CHMP4B, CIDEB, CLEC2D, CLMB, CMTM8, COLEC12, CUBN, CXCL10, CXCL9, CYP4F22, DCANP1, DDX43, DDX46, ELFN1, EMP2, ETV7, FBXO15, FBXO27, FBXO6, FCHSD2, FSD1, FUT5, GAS6, GBE1, GBP1, GBP2, GBP4, GBP5, GPHB5, GRIN3A, HAPLN3, HBE1, HK2, ICAM2, IDO1, IFI35, IFI6, IFIT3, IGSF9, IL25, IL27, IL2RG, INSL5, ITGAV, KCNE5, KIF18B, KLHL11, KLRF1, LAP3, LIMD2, LPO, LY6E, MAD1L1, METTL25B, MGLL, MOV10, MS4A5, MSANTD3, MTG2, MUC2, MYADM, NAT14, NCK2, NDEL1, NPL, NPR1, NUCB1, NXPH3, OAS2, OASL, OLFML3, ORM1, P2RY6, PAM, PATE2, PCDHGB5, PFDN4, PGAP4, PIP, PIR, PLAAT4, PLAC8, PLEKHG6, PMAIP1, POU3F4, PPM1K, PRAF2, PRPF19, QRICH2, RARS1, RHOV, RNASE4, RPA4, RTP4, SAMD9L, SLAMF7, SLAMF8, SLC25A25, SPINDOC, SPON2, SULT1A1, SYCP2, TAC4, TAFA2, TDRD6, TIE1, TM7SF2, TMT1A, TNFSF14, TRAF2, TSNAXIP1, TTLL7, TXNRD3, UNC5B, VAMP5, WARS1, WNT7B, ZFP30

Column: 1742-2094-10-126-S2.xls-baseline_vs_1_week-Official_Symbol
Genes (98): AFAP1L1, ALKBH7, ALPL, ATG3, ATOX1, ATP5ME, ATP6V1F, ATRX, BAZ2B, BBS10, BLOC1S1, BMP3, C12orf57, C2orf76, CCDC157, CD163, CD34, CD68, CHCHD1, CLMP, CMC1, CSTF3, CYP2C19, CYP2D6, DDB1, DMTN, DNM1, DUSP23, DYM, ESPNL, EVPLL, F2RL2, FAM181A, FAM3D, FBXL19, FHIP2B, FIMP1, FSHB, GID4, GOLGA4, GOLM2, GPBAR1, H1-2, H1-6, HCST, HOXB4, HOXC11, HRCT1, HSCB, IDNK, IFNW1, IL18, JCHAIN, KAT2A, KBTBD12, KLRF1, LAG3, LCN1, LIMD2, LINGO3, LMCD1, LSM6, LTB, MACIR, MMP17, MRPL2, MXD3, NAA40, NDUFA7, NLRP14, NOTCH4, PAGE4, PAIP2, PLA2G1B, POLR2I, PRR35, REG1A, RHOD, RNF5, RPA3, RPA4, RPS16, RSPH14, SAFB2, SH2D4A, SLC16A11, SPINDOC, SUCNR1, TCAP, TMEM256, TMPRSS12, UQCC2, WTIP, XCL1, YIPF4, ZC3H12D, ZNF625, ZXDA

Column: 1742-2094-10-126-S2.xls-baseline_vs_1_month-Official_Symbol
Genes (102): AMER1, ANKRD39, ANXA2R, APCDD1, ATP5ME, C12orf57, C17orf67, CATSPER1, CCNT1, CD34, CD72, CELA2A, CHCHD5, CHMP4B, CHST1, CIT, COX7C, CTPS1, CTSZ, CYP2A13, DAB2IP, DDT, DLK1, DNAAF8, ELFN1, ELOVL5, EMD, ERGIC1, ERI1, FAIM2, FLT3, GDF2, GJA9, GPR146, H1-10, H2AC25, H3C4, H4C3, H4C9, HOXC5, HSD3B7, IFT140, KCNV2, KRT79, LAMTOR2, LIMD2, LRTOMT, MGMT, MMP17, MOSPD3, MRPL53, MT1E, MT1X, MTG2, MYLIP, NAA38, NCAPD2, NDUFA3, NDUFAF8, NHSL2, NICN1, ODAD3, OR51M1, PCBD1, PCED1B, PFDN4, PHLDB1, PLK2, POLR2F, POLR2I, POMC, PPP1R35, PTK6, PTPRC, PTPRCAP, PTRHD1, RARS1, RHOV, RNF145, ROMO1, RPA3, SELENOM, SIT1, SLC5A5, SMIM29, SNRPD2, STMN1, SYT3, TCF7, TCL1A, TEKT2, TEX35, TMEM256, TNN, TNNT1, TTC3, UCMA, UGT2B15, UNC5B, WFDC3, ZDHHC1, ZFPM1

Column: 1742-2094-10-126-S2.xls-baseline_vs_2_months-Official_Symbol
Genes (81): ABCA2, AGAP9, AGRP, AIF1, ALKBH7, AP1G2, APCDD1, ARHGAP31, ARMC12, ASIC3, BRSK1, C1QC, CCDC91, CD34, CD72, CFAP74, CIDEA, CLDND2, CRMP1, CYP4F22, DEFA4, DEFB1, DUSP26, ELN, EPS8L3, FBLN7, GALNT9, GHRH, GLIS2, GLMN, GNG3, GSG1L, HAPLN3, HSPB8, IGFBP1, IL21, ISLR2, ISYNA1, KRT5, LAG3, LCORL, LPO, MYLK2, NCK2, NHSL3, NINL, NT5M, NYNRIN, OR1D2, OXT, PATE2, PLA2G1B, PLCD4, POLN, PPBP, PPP1R35, PRDM13, PROZ, PSKH2, PSMA8, PTK6, PTPRCAP, PTX3, RARS1, RHOD, RMI2, S100A2, SLX9, SNAI1, SPIB, SSBP3, STAC, TMEM74B, TPX2, TSGA10IP, UBASH3A, VCAM1, WDR93, XRCC1, ZFP69, ZNF205
